Source: Rummagene, which extracts columns of genes from supplementary tables. Genes are given as human symbols even where the study used another organism, and not in the table's order.

Genes (340): TMEM154 ADORA1 EVX1 CCDC32 EYS FKBP4 ARHGEF7 KANSL1 FXYD6-FXYD2 NFE2L1 CCT6B DENND6A NARF GSTK1 ADAMTS9 SH3RF1 KLRG1 TMEM161B EFHD2 DCTN1 ARL5B RABL2A ATP2B1 ZNF596 ZC3H6 PGAM2 MTRF1 OSBPL10 DENND11 MUC20 TRIM73 TAPT1 ST3GAL3 PCMT1 SPDYE1 CROT BRPF3 TMEM41B EIF3J AGPAT4 CCDC62 MCPH1 COX11 FBXW8 MYO3A RAD1 HOXD1 GLOD4 SLC16A1 ZFAND1 GPC6 CXCL1 KLRD1 TRPM5 SLC24A5 CDC27 AKT1 FSD2 LSP1 SRP14 ACTBL2 ARRB1 PDE5A BDNF HERPUD2 ATF2 PIGT AEBP2 ZMYND10 USP7 PSPC1 PCBP1 GAS6 OGFOD3 INKA2 NABP1 PSMD9 ZNF862 SNCAIP SLC2A1 SERPINB9 PSMD7 CNOT2 DR1 ZNF217 MDC1 EYA4 MYL12A GCSH GTSE1 UNC5B GNB5 P2RX7 OVOL1 FBXL13 VRK2 APOBEC3G ENTPD1 NR6A1 MAP3K9 LIPA SGCA MEF2C SLCO3A1 PITPNM2 CHST9 MAPKAPK5 PLCXD2 KCNRG ANAPC16 ZNF337 GALNT2 REPIN1 DLG1 CRTC3 FAM20A SENP1 MAPT GAD1 HOXB5 INPP5A PCMTD1 HIVEP1 COQ9 WSCD1 DIPK1B CA5A KPNA3 SLC9A3 ZNF608 ARSJ MELTF LRRC59 AHR TMEM18 ABCA3 APBB1 GLYCTK BTG2 PPT2 GRID1 TMEM132D FOXN3 NEK11 CFAP100 CLEC2D SCAMP5 SMN1 MPPED2 WASHC1 GTF3C2 OSTM1 ATP1B3 PRDM15 TIPARP PARP11 FAM111A TCP11L1 LIN37 PRPF39 MALSU1 H2AZ1 LUZP1 AP1AR KIF20B C2orf81 EIF4ENIF1 GABPB1 SATB2 SPTBN5 OXCT1 MBOAT1 APOL3 TXLNB DARS1 MAPKBP1 ERCC6L2 DPM1 PELI3 FAM161A ZBTB46 ITGAL PCDH9 MCMDC2 RFX5 SLC6A17 PPP2R2D ZNF629 MYCN FCRL3 TANK NPEPL1 CATSPERB GNAS AOAH NMNAT3 PRKRA NAV1 DNAJC19 APPBP2 ZNF205 HECW2 SEMA6A C5orf34 RAB3C ACTN1 RGL1 TRNAU1AP TRIM7 LARGE1 CLK3 MTMR9 NPSR1 TENM2 TOX OTUD6B PTPRN CHRM3 KCNQ5 ARHGAP15 EIF2AK3 BMP8A CDH13 EPB41L4A PRKACB EBF1 CTTNBP2NL TMC5 PAN3 EDEM2 SMO PDE4D MACC1 RORA MDGA1 ITGA9 DEMA1 SMIM14 THY1 BNIP2 MAGI2 EPCAM ARHGEF33 HSD11B1 NARS2 STIM2 C12orf75 PATZ1 NUP107 CERS6 WDR91 MDM2 AAMDC OR2A42 PHC3 MTHFD1 SEC62 SLC3A2 RGL4 ENPP4 UTY NUDT14 CREBZF TPBGL EXOSC10 CCN5 RBM38 PLIN2 FLVCR1 PAX5 MALRD1 IRF3 SLC12A2 EPM2A UVRAG PEF1 ASMTL SOCS2 RCAN3 CCDC18 NUDT13 ANK2 WDR81 RABL2B PCED1B ZNF440 SIRT5 PSMB8 ACACB C15orf40 RNF139 FMC1-LUC7L2 THOC7 NDUFAF6 AMOTL2 PPP1R3G NDUFB2 VPS13A LOXL1 PRDX6 MICAL3 DMAC2L ZBTB37 SEPTIN3 TRPM7 MTMR3 PRLR PMEPA1 NAF1 CYP19A1 AKTIP CRLF3 KCNMA1 VPS33B GLRX5 DLGAP1 FIGNL2 CST6 CLEC2B WARS2 ERICH3 SLC9A7 ALDH1A2 PGAP6 HMMR CD27 COG7 KDM8 RNF138 LPIN2 EIF4E UPK3B ZFHX3 RAB27B XKR6 CTXN2 RAB30 GRIN2A LIMD2 SPDYE3
Column: pone.0150628.s010.xlsx-Table-S4_DE_LncRNAs-Associated_gene_name
Caption: ≥ ±1.5, P<0.05. Among them, 529 lncRNAs were upregulated and 448 lncRNAs were downregulated (**S4 Table**)  Whole blood LncRNA expression profiles in humans exposed to MWCNT.Differentially expressed lncRNAs in the blood samples of workers non-exposed and potentially exposed to MWCNTs. (FC ≥ 1.5; P<0.05).(XLSX)  Click here for additional data file

Paper: PMC4773015 (part 2 of 2)
